Gene lists read by software from the paper's tables and supplementary files (Rummagene). Names were converted to human gene symbols, whatever the organism studied; row order is not kept.

Genes (46): ACVR1B, ADIPOQ, AGT, BMPR2, C3, CAMP, CCL15, CCN2, CD320, CNTFR, CRIM1, CSF1, CSPG5, CTSG, CX3CL1, CXCL16, DEFA1, EGFR, FAM3D, FSHB, IGF1, IGF2R, IL10RB, IL1R1, IL1RN, IL4R, JAG1, LIFR, LTBP3, NENF, PDGFB, PDGFRA, PDGFRB, PLAUR, PTGER3, SDC1, SDC2, SDC4, SEMA4A, SEMA4B, SEMA7A, SPP1, TGFBR1, TNC, TNFRSF10C, TNFRSF14
Column: mmc7.xlsx-Table_S6-Table_S6_Dysregulated_cytokines_and_their_receptors_between_high_and_low_responders_at_indicated_time_points_related_to_Figure_5

Paper: PMC10838952
